Paper: PMC9333457
Source: Rummagene, which extracts columns of genes from supplementary tables. Genes are given as human symbols even where the study used another organism, and not in the table's order.

Column: Table1.XLSX-Sheet1-Unnamed_0
Caption: Click here for additional data file
Genes (191): ALKBH1 ALKBH2 ALKBH3 APEX1 APEX2 APLF APTX ASCC1 ASCC3 ATR ATRIP AUNIP BABAM1 BABAM2 BACH1 BARD1 BCCIP BLM BOD1L1 BRCA1 BRCA2 BRCC3 CCNH CDK7 CENPX CETN2 CHAF1A CHAF1B CHEK1 CHTF18 CHTF8 CUL4A CUL4B DCLRE1A DCLRE1B DCLRE1C DDB1 DDB2 DNA2 EME1 EME2 ERCC1 ERCC2 ERCC3 ERCC4 ERCC5 ERCC6 ERCC8 EXO1 FAN1 FANCA FANCB FANCC FANCD2 FANCE FANCF FANCG FANCI FANCL FANCM FEN1 FIGNL1 GEN1 GTF2H1 GTF2H2 GTF2H3 GTF2H4 GTF2H5 H2AX HELQ HUS1 LIG1 LIG3 LIG4 MAD2L2 MBD4 MCM8 MCM9 MCPH1 MDC1 MGMT MLH1 MLH3 MMS19 MMS22L MNAT1 MPG MRE11 MSH2 MSH3 MSH4 MSH5 MSH6 MUS81 MUTYH NBN NEIL1 NEIL2 NEIL3 NHEJ1 NTHL1 OGG1 PALB2 PARP1 PARP2 PARP3 PCNA PMS1 PMS2 PNKP POLB POLD1 POLD2 POLD3 POLD4 POLE POLE2 POLE3 POLE4 POLH POLI POLK POLL POLM POLN PRIMPOL PRKDC RAD1 RAD21 RAD23A RAD23B RAD50 RAD51 RAD51AP1 RAD51B RAD51C RAD51D RAD52 RAD54B RAD54L RAD9A RBX1 RECQL RECQL4 RECQL5 REV1 REV3L RFC1 RFC2 RFC3 RFC4 RFC5 RFWD3 RHNO1 RIF1 RMI1 RMI2 RNF113A RNF168 RNF8 RPA1 RPA2 RPA3 SETMAR SFR1 SLX4 SMUG1 SWSAP1 TDG TDP1 TDP2 TONSL TOP1 TOP3A TP53 TRAIP UBE2T UIMC1 UNG USP1 USP7 UVSSA WDR48 XPA XPC XRCC1 XRCC2 XRCC3 XRCC4 ZNF451 ZSWIM7
